Paper: PMC1557674 (part 3 of 4)
Gene lists read by software from the paper's tables and supplementary files (Rummagene). Names were converted to human gene symbols, whatever the organism studied; row order is not kept.

Column: 1471-2105-7-290-S3.xls-Blad1-Unnamed_7
Genes (427): A2M, AADAC, ADAM12, ADAMTS1, ADAMTS3, ADGRF5, ADGRG1, ADGRL4, AIM2, AKAP12, AKAP6, AMPD2, ANXA2, ANXA5, APCDD1, APEX1, APOE, ARHGAP24, ARL4C, ARL6IP5, ASPN, ATIC, ATP6AP2, AXL, BACE2, BAMBI, BBOF1, BCAR3, BCAS1, BCKDHA, BGN, BPGM, BRAP, C1QA, C1R, C1S, C9, CA6, CA8, CALD1, CALU, CAV1, CAV3, CBX6, CCL18, CCN1, CCN2, CCNA1, CCNL2, CD163, CD200, CD36, CD3E, CD53, CD99, CDH2, CHGA, CHN1, CHST2, CKLF, CLCNKA, CNN3, COL10A1, COL11A1, COL13A1, COL16A1, COL18A1, COL1A1, COL3A1, COL4A2, COL4A5, COL5A2, COL6A1, COL6A2, COL7A1, COMT, CPA3, CPQ, CPVL, CREM, CRISP3, CRNN, CSF2RB, CSF3R, CSMD1, CSTA, CTNNAL1, CTSH, CTSK, CTSL, CTSO, CX3CR1, CXCL13, CYP1B1, CYP2C19, DAB2, DAZ2, DCBLD2, DKK3, DLL1, DNAJB4, DNAJC15, DPT, DPYSL3, DST, EBF1, ECM2, ECRG4, EDIL3, EDNRA, EEF1A1, EGFL6, ELF3, ELF5, EMCN, EMILIN2, EML1, ENOX2, ENPP2, EPHB3, EPYC, F2R, F3, FABP1, FANCA, FBLN5, FBN1, FCGBP, FCGR1A, FCGR3A, FERMT2, FGFR1, FMOD, FN1, FOCAD, FTL, FYN, FZD1, FZD8, G0S2, GABRA1, GAS1, GAS7, GCNT3, GEM, GHRL, GJA1, GJA5, GLT8D1, GNG11, GPM6B, GPNMB, GPR183, GPR34, GPRC5C, GRB10, GRIP1, GRWD1, GSDME, GSTA4, GUCY1A1, HAS2, HEPH, HEXA, HIPK3, HLTF, HMCN1, HP, HSPA13, HSPA4, HSPB8, HTRA1, ID4, IFI27, IFIT2, IGF2R, IGFBP3, IGFBP4, IGFBP7, IL1R1, IL1RN, IL36G, IL6, IMPA2, IRS2, ISG15, ISLR, ITGB1, ITGB2, ITGBL1, JAM3, KCNJ15, KCTD12, KDELR1, KDELR2, KIFC3, KLF5, KLK10, KRT4, LAMA2, LAMA3, LAMA4, LAMB3, LAMC1, LAMC2, LAPTM4B, LAPTM5, LASP1, LDB3, LGALS1, LHFPL2, LHFPL6, LIMA1, LIN7A, LMO7, LOXL2, LRP1, LRP1B, LRRC3B, LTBP1, LTK, LUM, MAF, MAGEA6, MAGED4, MANBA, MAP1B, MAP2, MAPK12, MAPK7, MARCKS, MATK, MATN2, MERTK, MEX3B, MFAP2, MGP, MMP1, MMP11, MMP12, MMP13, MMP2, MMP8, MRC1, MS4A6A, MSMB, MT1E, MTAP, MYH10, MYL11, MYLK, MYOM1, MYOZ2, NEDD9, NELL2, NFATC1, NIBAN1, NID1, NID2, NIPSNAP2, NNMT, NPTN, NREP, NRP1, NSG1, NT5E, NTRK1, NTSR1, NUAK1, NUP37, OGN, OLFML2B, OLFML3, OMD, OSBPL3, OSGIN2, P3H1, PCDH20, PCDH7, PCOLCE, PCOLCE2, PCSK5, PCSK6, PDGFRA, PDGFRB, PDLIM3, PDPN, PDZRN3, PER2, PFN2, PGF, PI3, PITX1, PKD2, PLIN2, PLOD1, PLOD2, PLS3, PLXDC1, PLXNC1, PNLIP, PNMA1, POSTN, PPIC, PRKD1, PROS1, PRTFDC1, PTPRK, PTX3, PXDN, PYCR1, QPCT, RAB32, RAB4B, RAB5B, RCBTB1, RCN2, REEP6, RGS2, RGS5, RHOBTB3, RNF144A, RNGTT, ROBO4, ROR2, RPS4Y1, RRAD, S100A12, S100A9, S100P, S1PR3, SAA1, SACM1L, SARM1, SCG5, SDC2, SDCBP, SEC24D, SELE, SEMA3C, SERINC2, SERPINA5, SERPINB1, SERPINB2, SERPINE1, SERPINE2, SERPING1, SERPINH1, SETBP1, SFRP2, SFRP4, SGCE, SHD, SHOX2, SHROOM2, SLC1A7, SLC2A3, SLC2A5, SLC37A1, SLC39A14, SLPI, SMAD7, SMAD9, SMARCA1, SMOC2, SNAI1, SNCA, SNRNP35, SNTG2, SOCS2, SOX15, SPARC, SPARCL1, SPON1, SPRR3, SST, ST7, ST8SIA1, STK31, STMN1, SYNDIG1, SYTL2, TAGLN, TCEAL9, TCF12, TCN1, TDRD3, TFF3, TGFB3, THBS1, THBS2, TIMP1, TIMP3, TLR10, TMEM38B, TNC, TNFSF11, TPM2, TPST1, TRIM7, TRIM9, TRIO, TSPAN5, TTC3, TTI1, TUBA1A, TUSC3, UBAC1, UBE3A, UCHL1, USP9Y, VCAN, VEGFC, VIM, VPS41, VWF, WIPF1, WNT3, WNT5A, XRCC4, YEATS2, YWHAZ, ZMPSTE24, ZMYM6, ZNF165, ZNF577, ZNF83

Column: 1471-2105-7-290-S3.xls-Blad1-Unnamed_8
Genes (314): AADAC, ABCA7, ABCB10, ABCC6, ACADM, ACTN1, ACTR3B, ADA, ADCY2, ADCY6, ADD1, ADGRE3, ADIRF, AFG3L2, AGR2, AGTR1, AKAP1, ALDH1L1, ALDH7A1, AMPD1, ANXA8, AREG, ARHGEF9, ARL2, ARL4C, ASS1, ATAD3B, ATP10B, ATP4B, ATP9B, BARX2, BCHE, BCL6B, BIRC7, BMP7, BPGM, BTK, C12orf57, C1QTNF1, CAPN13, CAPN5, CCL18, CCL19, CCL26, CCL5, CCND1, CCND2, CCSER2, CD1B, CD80, CDC14A, CDC25A, CDH11, CDH19, CDHR1, CELA3B, CELF4, CHGA, CHRNA10, CLCA4, CLDN10, CLEC7A, COX6A2, CPM, CPNE6, CPNE7, CRAT, CRISP3, CRYBB1, CRYGD, CSDC2, CST7, CTSH, CUL1, CXCL1, CYB5R1, CYP11A1, CYP1B1, CYP27A1, CYP4F3, DHRS3, DKK1, DLG1, DNTT, DOK2, DPEP3, DPYSL3, DPYSL4, DRP2, DSG1, DUSP14, EFHD2, EFNA3, EGFL7, EMB, EPHA3, EPX, EPYC, FAABTP, FABP1, FABP6, FAM3C, FASLG, FBLN1, FBXL7, FCHO1, FCN1, FGF13, FLT3, FMNL1, FMO3, FOXA1, FRAT2, GABRP, GAS6, GATA4, GATA6, GGPS1, GHR, GHRL, GJA5, GLIS2, GLYR1, GPC5, GPNMB, GSTM3, H1-2, HLA-A, HNF4A, HNRNPF, HOXB2, HPGD, HR, HTR3A, IGF2R, IL1B, IL9R, IMMP2L, IPO11, IREB2, IRS2, KALRN, KCNJ15, KCNK10, KCTD15, KLC4, KLK6, KLK7, KLRD1, KRT19, KRT24, LGALS9, LILRA1, LILRA3, LIMS2, LMOD1, LPXN, LRP4, LST1, MALL, MAOB, MAP1A, MAP3K9, MAPK8IP2, MC1R, ME1, MFNG, MICALL2, MMP1, MMP12, MMP7, MPP2, MPPED1, MPPED2, MT1E, MTFP1, MUC13, MUC2, MYH10, MYO7A, MYOC, MYOG, MYOM2, NAALADL1, NAPG, NDRG1, NELL2, NET1, NEUROD2, NGEF, NKX3-2, NOS2, NOVA2, NPFF, NPPB, NPTX1, NTRK2, PARVA, PBX3, PCF11, PDLIM3, PEG10, PGF, PI15, PI16, PIK3CD, PITX3, PKD2L1, PLCE1, PLCL2, PLN, PNLIP, PNPLA7, POLDIP3, PPBP, PPP1R3D, PRDM16, PSD2, PTEN, PTN, PTPN21, R3HCC1L, RAB26, RABGAP1L, RAC2, RAPGEF3, RASSF5, RBFOX1, RBM38, RBMY1A1, REEP6, RGS17, RIT2, ROBO1, RORC, RPS4Y1, RPUSD2, RUFY1, SAA1, SBF1, SCGN, SCN3A, SCNN1B, SCRG1, SELE, SEMA4A, SEMG2, SERPINB2, SETBP1, SH3GLB2, SLC14A1, SLC16A5, SLC1A6, SLC22A17, SLC22A2, SLC25A12, SLC28A2, SLC2A5, SLC39A6, SLC5A6, SLC6A11, SLC7A11, SLC7A2, SLC7A3, SMAD3, SNCA, SPATA22, SRCAP, ST8SIA3, SYNDIG1, TBL1Y, TCFL5, TCN1, TEK, TEX264, TFF1, TFPI, THOC3, TLR1, TLR8, TM4SF4, TMC5, TMPRSS15, TNFRSF11A, TNFSF10, TNFSF14, TNMD, TNNT3, TRIM2, TRNAU1AP, TRPM3, TSHR, TSPAN5, TSPAN8, TSPYL5, TUSC3, UBB, UBE4A, UCP1, USP3, USP48, USP9Y, VEGFC, VWA1, WASF1, WDR37, WDR62, XPNPEP2, YPEL4, ZNF335, ZNF468, ZNF580, ZNF585B, ZNF74

Column: 1471-2105-7-290-S3.xls-Blad1-Unnamed_9
Genes (224): AADAC, ABR, ACBD4, ADGRB3, ADGRD1, ADTRP, AFDN, AGR2, AKR1C1, ALDH1A1, ALDH1B1, ALDH2, ANXA8, APBB1, APPL1, ARHGEF9, ARID2, ARMC5, ARSB, ASPN, ATP6V1G2, AXIN2, BAGE, BATF3, BCL3, BMX, BRSK2, C1QB, C5, C8A, CASP5, CBR1, CBX4, CCR2, CD200, CDH7, CEACAM1, CENPF, CEP104, CEP170, CHGA, CHRNA5, CHRND, CHST1, CLDN2, CLMP, COL15A1, COQ2, CPSF1, CRHBP, CRHR1, CRISP3, CSNK1E, CTAG2, CUBN, CUL1, CYP4B1, DEFB1, DIO3, DNAAF11, DNAJC15, ECRG4, EEF2K, EIF1AY, EIF4E3, EPHB3, EPPIN, ERCC8, ESD, EVI5, EXOC3, F13A1, FAM107A, FBN2, FBXO46, FGD1, FGF13, FMO3, FPR1, GABRD, GALNT16, GNAI1, GNB5, GRIA1, GRIP1, GSTA2, GSTA3, H6PD, HDC, HMCN1, HUS1, HYOU1, IGF2, IL1RN, IL4, IL5, IL6ST, IL9R, IP6K1, ISLR, ITGA2, JAK1, JAM3, KCNH3, KCNH7, KIF3C, KLHL5, KLK7, KRTAP5-9, KYNU, LAG3, LATS1, LMO3, MAG, MAGEA2, MAGED4, MAP2, MAP7, MATK, MATN2, MMP2, MSMB, MTAP, MTMR9, MUC13, MUC4, MUC5AC, MYD88, NELL2, NKX2-1, NR4A2, NTRK2, OBP2B, PALM, PCYT2, PDE6A, PDZD8, PDZK1, PDZK1IP1, PIK3R1, PITX1, PKP4, PLA2G4A, PLAAT3, PLPP3, PLS1, PLXNB3, PNLIP, POLRMT, PPAT, PPP2R5B, PRH1, PSCA, PTGS2, PTH, PTHLH, PTOV1, RBFOX1, RBM3, RELN, REN, RERE, RGS12, RHBDF1, RHOBTB3, RIPK3, RPS4Y1, SCEL, SEC24B, SEMA5B, SEMA6A, SERPINA5, SFTPA1, SGTB, SHD, SHOC2, SLC12A5, SLC15A1, SLC17A1, SLC39A13, SLC4A7, SLC5A5, SLC5A6, SNCG, SPA17, SPIB, SRC, SRM, SRRM2, SSPN, ST3GAL1, ST8SIA3, STAG3, STRN4, SYPL1, TBC1D12, TCF7, TDO2, TFF1, TG, TLR4, TMEM165, TNFRSF14, TNK2, TNKS, TNPO1, TRAF3IP3, TRPC4, TSPAN8, TSSK2, TUB, TXNL1, UNG, USP34, USP5, VIP, VWA8, WASF1, WASL, WIF1, WNT7A, XRCC2, ZNF335, ZNF580

Column: 1471-2105-7-290-S3.xls-Blad1-Unnamed_10
Genes (263): AADAC, ACADS, ACLY, ACSL5, ADCY2, ADGRG6, ADORA2B, AFG3L2, AKAP12, AKR1C1, ALX3, AMT, ANGPTL7, ANXA3, AP3D1, APBB1, APCDD1, ARHGEF19, ARHGEF28, ATP8B1, ATRX, BAMBI, BARX2, BCAR3, BMP4, BNC1, BOC, C10orf95, C1S, CACNG2, CALCA, CAPN5, CASP1, CAV1, CAV3, CBR1, CCL13, CCL18, CCL8, CCND1, CCND3, CD4, CD9, CDC42EP2, CDH18, CDH2, CES1, CHAD, CHEK1, CHRNA3, CILK1, CKS2, CLK3, CNOT3, COL19A1, CPA1, CPE, CPT1A, CREB3L2, CSDC2, CSF3R, CSMD1, CSTA, CX3CL1, CYB5A, CYP2C19, CYP3A43, CYP4F11, DAPP1, DCLK1, DDHD1, DEFA5, DEFA6, DNAJC15, DOC2A, DPEP3, DPT, DRG2, DST, DUSP4, DYRK1B, EGFL6, EPPIN, ERAP1, EZH1, F13A1, FAM13A, FAS, FCN1, FEM1B, FGF19, FGFR1, FOXA1, FOXA3, FRZB, FST, FUT7, FZD3, FZD7, GADD45A, GAL, GALNT16, GAS1, GBF1, GCNT2, GGH, GHR, GJB1, GPNMB, GPR84, GRIA1, H1-2, HABP4, HAP1, HBG2, HMGA2, HPGD, HSPA1A, HTR3A, ID2, IFI16, IFI44L, IL13RA1, IL18, INSIG1, IRF4, KCNB2, KCNK1, KCNK13, KLF2, KLK11, KLRC4, KLRD1, KRT1, KRT18, KRT33B, KRTAP5-9, LAMA2, LAMA5, LAMB3, LMO2, LPAR3, LRRC1, MAD2L1, MAP3K5, MCAT, MCF2, MGAT5, MGP, MLLT11, MMP13, MMP7, MRPS18A, MSMO1, MYEF2, MYLK, NEBL, NELL1, NEUROD2, NF2, NIBAN2, NLRP2, NMU, NOS2, NOX5, NQO1, NRCAM, NRN1, NRP2, OAS1, OIP5, OLFM4, PAH, PALM, PBK, PCDHB10, PCLAF, PDZK1, PDZRN3, PEG10, PENK, PFN2, PHLDA1, PHYHIP, PIK3CD, PKIB, PLA2G4A, PLCL1, PLOD2, PNLIP, PNOC, POLRMT, PON3, PPFIA1, PRKAR2B, PTHLH, PTPRK, PTPRZ1, PTX3, PXK, RAB4B, RAB5B, RAD21, RAMP1, RAPGEF5, RGS13, RGS5, RTRAF, S100A4, SAA2, SAMD9, SCGN, SCN9A, SEMA3C, SEMA3E, SERPINI1, SH3PXD2A, SLC10A4, SLC13A3, SLC17A1, SLC1A2, SLC24A3, SLC25A23, SLC4A11, SMOC2, SMPDL3A, SNCB, SPARCL1, SPI1, SPOCK3, SPTBN1, SRCAP, ST8SIA1, SULT2A1, SYTL2, TBC1D4, TECPR2, TFAP2C, TFF3, TGFB2, TLR5, TM4SF1, TMPRSS15, TNFSF11, TP53I3, TPBG, TRIM17, TRIM48, TRIM52, TRPM5, TSPAN5, TSPAN9, TSPYL5, TXNRD1, VAV3, VCL, VIL1, WIF1, ZFP28, ZFPL1, ZNF431, ZNF71, ZSCAN10

Column: 1471-2105-7-290-S3.xls-Blad1-Unnamed_11
Genes (232): AADAC, ALDH3B2, ALOX5, APBB1IP, APIP, APOE, ARHGEF19, ARID3B, AS3MT, BAGE, BCL3, BDKRB1, BTBD2, C4A, C5, CALB1, CAND2, CBX8, CCS, CD1B, CHGA, CHRND, CHST2, CLCNKB, COL11A1, COL27A1, COL4A6, COLQ, CRAT, CRNN, CRYBB1, CTSH, CUL1, CX3CR1, CXCL13, CXCL6, CYP4B1, CYTH3, DAO, DGKE, DMGDH, DMTN, DMWD, DNAAF11, DNAH7, DNAI1, DPP3, DRD1, DSCAM, EEF2K, EGFL6, ENPEP, EPB41, EPHA4, EPPIN, EPX, F13B, F2R, FAABTP, FAM3A, FARP2, FBN3, FCHO1, FCN2, FUT2, FUT7, FXYD2, G0S2, GABRD, GABRE, GABRP, GHRL, GIP, GLS2, GNAO1, GNB5, GOLGA3, GPR37, GPR39, GRIA1, GRIK1, GSTA2, GSTA3, GSTZ1, HECW1, HIPK3, HNF4A, HOXA7, HSH2D, HSPB2, ICAM1, IFI44L, IFI6, IFT172, IFT88, IGF1R, IGSF1, IKZF4, IL24, IL36G, IL5, IRF8, IRS2, ISG15, ITFG1, ITGA8, KALRN, KCNJ4, KCNQ2, KCNS3, KCNT1, KCNV1, KLF1, KLKB1, KRT1, KRT4, KRT7, KYNU, LCK, LDB3, LRRC3B, LTBP1, LY6H, MAGED4, MAP1B, MASTL, MEX3B, MFNG, MMP10, MMP11, MMP13, MPP1, MPST, MSLN, MTFR1, MUC4, MYO15B, MYOM2, NCOA2, NDUFV1, NEFH, NEK3, NGDN, NHLH1, NLRP2, NMB, NNAT, NR0B1, NRN1, NUAK1, NUCB1, OGT, ORC1, OSM, PCOLCE2, PDCD1, PDE6B, PDZK1, PGR, PKN2, PLEKHS1, PNLIP, PPP2R2C, PRKAG3, PTGS2, PURA, QTGAL, RAB3A, RAB40C, RAD18, RAD54B, RASL12, RBM38, RBP4, REEP6, RFX1, RNF112, ROR2, RRP8, RYR2, S100A5, SC5D, SCGB1D2, SCN7A, SEMA3E, SERPINF2, SFI1, SFRP5, SHD, SIM2, SLC17A7, SLC22A1, SLC25A23, SLC2A5, SLC4A9, SLC5A11, SLC6A9, SNTG2, SOS2, SPATA22, SPOCK3, SPTBN1, SSBP4, ST3GAL1, ST3GAL5, ST8SIA4, SUPT20H, SV2A, SYN2, TAC1, TAC3, TCN1, TFF3, TLR10, TM4SF4, TNFSF11, TNK2, TOP3B, TREM1, TRIM9, TSSK2, UCP1, UNG, UPK1B, USP25, VPS39, WDFY1, WDR5B, YPEL1, ZNF345, ZNF518A, ZSWIM8

Column: 1471-2105-7-290-S3.xls-Blad1-Unnamed_12
Genes (476): ABCA7, ABCC2, ABCC6, ABI3BP, ACAD9, ACE, ACLY, ACOX2, ACSL5, ADAM29, ADGRB2, ADGRD1, ADGRL3, ADM, ADRA2A, ADRM1, ALDH1B1, ALOX15, ALPK1, ANKRD1, ANKRD12, ANXA3, APCDD1, APOC1, APOD, APOE, ARHGAP5, ASIC3, ASNS, ATF6B, ATP1A2, ATP5MJ, ATP6V1G2, ATP7A, AVL9, BAZ2A, BBC3, BCAR1, BCAS1, BCL3, BCS1L, BDKRB1, BDP1, BICD1, BIN1, BOLA1, BPIFB1, BRCA1, BRD4, C10orf95, C11orf21, C1QA, C4BPB, C8A, CA8, CADM2, CALCB, CAPN6, CARD10, CBX5, CCL18, CCL28, CCL8, CD247, CD40LG, CD68, CD79A, CD86, CDA, CDC40, CDH19, CDH23, CDK6, CDX1, CELF2, CELSR3, CEP104, CES2, CHRD, CHRNA5, CITED1, CLCA4, CLCN4, CLDN10, CLEC2B, CLK3, COL10A1, COL11A1, COL16A1, COMP, COPB2, COX6A2, CPA2, CPE, CREB5, CRISP3, CRMP1, CROT, CRYAB, CSF3R, CTH, CTSZ, CUBN, CUX2, CXCL6, CYBA, CYBRD1, CYFIP2, CYP11B1, CYP17A1, DCBLD1, DCBLD2, DCHS1, DEGS1, DGKI, DHCR24, DIDO1, DIP2C, DNAH7, DNAJB4, DOK4, DPEP2, DPF2, DPP6, DPYSL4, DRAP1, DRD1, DUSP14, DUSP8, EBF1, ECRG4, EDNRB, EEF2K, EFNA3, EGF, EIF2AK2, ENTREP1, EPHA3, ERBB2, ERBB3, ERP29, ERP44, ESRRG, ETV3, ETV7, EXOSC10, EXOSC7, EZH1, F11, F5, FAM120A, FAM234B, FAXDC2, FEZF2, FGF19, FGFBP1, FLVCR2, FNBP4, FOXS1, FPR2, FRAT1, FUT3, FYN, G0S2, GABRB1, GABRD, GAP43, GCLC, GFPT2, GGT1, GLA, GLYR1, GNA15, GNAI2, GNB4, GNG4, GOLGA3, GPC3, GPC5, GPD1L, GPR143, GPX3, GRB14, GRIK1, GRK3, GRM5, GSTA2, GUCA2A, GUCY1A1, HAP1, HAPLN2, HAVCR1, HDAC10, HESX1, HLA-DMA, HNRNPD, HOXB13, HPGD, HRK, HSPA12A, HSPA1A, HTR2A, HTR3A, HTT, HYOU1, IFIT2, IL11RA, IL17A, IL19, IL24, IL27RA, IL2RB, INPP4A, IP6K1, IRF2, ITGA5, ITM2B, JADE3, JRK, KCNB2, KCNK13, KCNK2, KCNK3, KIAA0319, KIAA0513, KIF5B, KIF5C, KLKB1, KRT15, KRT33B, KRT83, KRTAP5-9, LAIR1, LAT2, LGI1, LMO3, LMO7, LRCH4, LRRC17, LYN, MAGED4, MAN1A1, MAP1S, MAP3K20, MAP3K9, MAPK4, MAPK8IP2, MATK, MDM4, MED13, MEF2A, MFAP2, MICALL1, MID1, MLC1, MMP10, MMP12, MNX1, MPHOSPH9, MPRIP, MR1, MRPS22, MSH4, MSX1, MTA3, MTCH2, MUC7, MYBPC3, MYEF2, MYH11, MYL9, MYNN, NAA15, NAALADL1, NACC1, NEK1, NEK11, NFKB2, NFKBIB, NID1, NOX4, NPHS1, NPPA, NPY2R, NUMB, NVL, OIP5, ONECUT1, OPRL1, ORC2, OSBPL8, OSM, PARP10, PCDHB10, PCDHB4, PCK2, PDE3A, PDE4A, PDK2, PEG10, PELP1, PENK, PEX19, PFN2, PGF, PHYHIPL, PIGR, PIK3R1, PIP, PIP5K1B, PKD2L1, PKIB, PLAAT4, PLPP3, PLXND1, PML, PNLIP, POLR3G, PPFIA1, PPP1R13L, PPP3CA, PRDM6, PREX1, PRKAG3, PRKCB, PROZ, PRSS12, PRTN3, PTHLH, PTPN14, PTPN18, PTPRD, PTPRH, QTGAL, RAB2A, RAB4A, RAB6B, RABIF, RAG2, RAP2B, RAPGEF3, RAPGEF5, RASL11B, RASSF5, RCL1, RFC4, RFX3, RGS18, RGS5, RHOH, RIT2, RNGTT, RPA3, RPIA, RRAGB, RUNX3, RYK, RYR2, SACS, SAFB2, SDS, SEC16A, SEL1L, SELL, SEMA3B, SERPINI1, SF3B2, SGTB, SH2D1A, SH3KBP1, SHD, SHROOM2, SIRT4, SLC14A2, SLC17A1, SLC1A1, SLC24A3, SLC25A19, SLC25A29, SLC26A4, SLC27A2, SLC29A3, SLC31A1, SLN, SLPI, SMOC1, SMPDL3A, SMPDL3B, SMTN, SMU1, SNRPN, SNTA1, SNX24, SOS2, SOX15, SRC, SRPRA, SRRM2, SST, ST8SIA3, STAC, STAC3, STAT2, STC2, STK10, STX1B, SV2B, SVEP1, SYNGR1, SYNGR3, TAC1, TAF4, TAPBP, TARP, TAT, TBX5, TCAP, TECPR2, TEX264, TFCP2, TFF1, TFF3, TGFB2, TIMMDC1, TJP3, TLR10, TLR4, TM2D2, TM4SF1, TM7SF2, TM9SF4, TMOD4, TMPRSS11D, TMPRSS15, TNFSF11, TNFSF9, TNS4, TOP1, TP63, TPTE, TREX2, TRIM2, TRIM45, TRIM48, TRIM9, TRPV6, TSPY1, TSR2, TUBD1, TULP1, TXK, U2SURP, UBD, UPK1B, USP34, USP42, USP9Y, UTRN, VAV3, VCL, VGLL4, WNT6, XYLB, YEATS2, ZBTB10, ZDHHC9, ZMYND10, ZNF148, ZNF277, ZNF300, ZNF436, ZNF44, ZNF493, ZNF551, ZNF576, ZNF580

Column: 1471-2105-7-290-S3.xls-Blad1-Unnamed_13
Genes (142): ACTL6A, ACTN1, ADAM9, ADGRG1, ADH7, AGR2, ALDH1A3, ALDH2, ALDH3B2, ALDH8A1, AMY2B, ANK2, ASS1, ATP2B1, ATP5MJ, ATP6V0E1, BCL3, BECN1, BPIFB1, C9, CA3, CA6, CCL18, CCNG2, CCNI, CD33, CD38, CDYL, CHST2, CKS2, CLCC1, COX6C, COXFA4L3, CP, CPOX, CRYM, CST1, CSTA, CXCL11, CXCL13, CXCL3, DAZ2, DEFA5, DEFB1, DSG1, DSG2, EIF1AY, ELF5, EPHA2, ERMP1, FANCA, FBXW11, FCGR1A, FGF19, G0S2, GALNT12, GOSR1, GPRC5C, HELLS, HLA-DQA1, HLA-DQA2, HOXB13, HSPA1A, HTN1, HTN3, IFI35, IFI6, IGF2R, ITGB3, KLK1, KLK10, KRT1, KRT24, KYNU, LTBP1, MAOB, MATCAP2, MBD2, MCF2, MMP13, MMP7, MRPL16, MSMB, MTREX, MTX2, MYBPC2, MYH2, MYO1D, NARS1, NDUFA1, NDUFA2, NDUFA6, NOP10, NOX5, NPTX1, NTS, OSM, PCLAF, PDZRN3, PENK, PI3, PIGR, PLAC8, PLEKHJ1, PLS3, POLR3E, PRB1, PRDX1, PRH1, PRNP, PRR4, PSMA7, PTPRD, PTX3, RAPGEF3, RARRES1, RASGRP1, RPL28, RPS24, RPS28, RPS29, RPS4Y1, SCD, SERPINA3, SFRP4, SH3BGR, SHOC2, SLC17A9, SLC2A2, SLC2A4RG, SLIRP, SMC5, SMR3B, STAM, SUCLG1, TAF4, TFF3, TSPAN8, UQCRH, UTP11, ZMYM6, ZNF71

Column: 1471-2105-7-290-S3.xls-Blad1-Unnamed_14
Genes (304): AADAC, ABCC2, ABR, ADAM8, ADCY9, ADGRA3, ADGRE3, ADH1C, ADRA1D, AGR2, AGRN, AKAP11, ALDH1L1, ALDH2, ALDH3B1, ALDH8A1, ALOX5, ANKRD2, AOAH, APBA2, APC2, APOC1, AQP9, AREG, ARHGEF19, ARHGEF2, ARHGEF9, ARNT2, ASPN, ASS1, ATP6V0A4, B3GAT1, BAG3, BCAS1, BICD1, C1QTNF1, CA1, CACNA1F, CALCB, CCL19, CCL4L1, CCL8, CCNA1, CCND1, CCR2, CD1A, CD36, CDH23, CEBPB, CELA2A, CES2, CGA, CHIT1, CHRNA1, CLDN10, CLIP1, COL10A1, COL17A1, COLQ, CPA3, CPAMD8, CPE, CPN2, CREB3L2, CRIM1, CRISP3, CRYBB1, CTH, CUL1, CYLD, CYP1B1, CYP27A1, CYP2C18, CYP4B1, CYP4F3, DCBLD1, DEFA5, DIDO1, DIP2C, DKK1, DLK1, DLX5, DMTN, DNAH9, DNTTIP2, DOCK2, DPEP1, DRP2, DSG1, DST, DYNC1I1, EEF2K, EIF1AY, EPB41, EXTL1, EZH1, F11, F2RL1, F9, FAM153A, FBP1, FCGBP, FCHO1, FEM1A, FGA, FGF19, FGFR1, FOSB, FUT1, FZD7, G0S2, GAS6, GATA6, GBF1, GDF10, GFRA2, GLG1, GLI1, GLYR1, GNG12, GPNMB, GPR161, GRHL3, GRIA2, HAND2, HBG2, HDHD3, HECW1, HHIP, HK2, HTR2A, HTR2B, IDE, IFNGR2, IL12RB1, IL18, IL5RA, IL9, ITGA8, ITGB7, JUN, KCNK10, KCNK2, KCNQ2, KCNQ3, KIAA0513, KIDINS220, KIF17, KIF21A, KIF21B, KLC4, KLF5, KLHL8, KLRC3, KMT5B, L3MBTL2, LAPTM4B, LCAT, LGR4, LIN37, LPA, LRBA, LTB, MAOB, MAPK4, MAPT, MFRP, MGST2, MLLT11, MPPED1, MRC1, MST1, MYBPC3, MYEF2, MYO5C, MYOC, NFATC1, NFE2, NGEF, NGFR, NLRP2, NNAT, NOX5, NPTX2, NPY5R, NQO1, NRXN1, OGG1, OGN, OPRL1, ORC1, PAEP, PBXIP1, PCDH10, PCDH12, PCDH20, PCDH8, PCF11, PDE4B, PDGFB, PDGFRA, PDK4, PHLPP1, PIDD1, PLA2G2D, PLEK, PLEKHO1, PNLIPRP1, POLD3, POU2F1, PPFIA1, PRDM6, PRKAR2B, PRRC2A, PRTFDC1, PSEN1, PTGS2, PTPRZ1, PTX3, PWP2, PXN, RAB3GAP1, RAPGEF3, RBBP8, RBFOX1, RBP2, RECQL5, RGN, RGR, RGS13, RHAG, ROBO1, RYR1, S100A7, SCEL, SELENOP, SEMA3C, SEMA5B, SERPINA4, SERPINF2, SFRP5, SH3GLB2, SHOX2, SIGLEC9, SLC12A2, SLC12A6, SLC13A3, SLC17A7, SLC18A2, SLC25A19, SLC4A4, SLC4A7, SLC6A11, SLC6A12, SLC7A5, SLC7A8, SLC9A8, SPOCK3, SPTBN1, SSPN, STARD8, SULF2, SV2A, SYCP2, TAC1, TARBP1, TAT, TFF2, TIMP3, TJP1, TMC5, TMOD2, TNFRSF10C, TNKS2, TNNI2, TNNT3, TRIM62, TRPA1, TRPC1, TSPY1, TSPYL5, TUSC3, TXK, TYW1, UBOX5, UCHL1, UNC5A, UPP1, URB1, USP9Y, VEGFD, WDR5B, WFDC2, WNT5A, WNT6, XYLB, ZBTB6, ZC3H13, ZFHX2, ZKSCAN5, ZNF445, ZNF468, ZNF490, ZNF552

Column: 1471-2105-7-290-S3.xls-Blad1-Unnamed_15
Genes (255): AADAC, ABCA2, ABCC6, ABI3BP, ADAMTS3, ADAMTS8, ADCY6, ADD2, ADGRG6, ADGRV1, ADH1B, ADRB3, AKAP11, AKR1C1, ALB, ALDH1B1, ALDH3B2, ALOX5, ALPI, AP3M1, APBB1, APBB1IP, APOBEC3A, APPL1, ARPC1A, ARSL, AS3MT, ASNS, ASPN, ATP2C1, AVPR1A, B3GAT1, BATF3, BCHE, BPIFB1, BTC, C8A, CA5B, CABP1, CALB1, CCL26, CCR2, CD1C, CD2AP, CD4, CDH15, CDH16, CDH4, CDH9, CDO1, CELF2, CELF4, CES1, CFTR, CLCA4, CLDN4, COL11A1, COX6A2, CRISP3, CRYBB1, CRYM, CSNK1E, CUL1, CUX2, CXCL6, CYP1B1, CYP2E1, CYP2J2, CYP4B1, CYP4F11, DCBLD2, DEFA1, DGKI, DIP2C, DIXDC1, DNALI1, DOCK2, DPF2, DPP9, DPYSL4, EBI3, EDNRB, EGR4, EIF4E3, ELF5, EPPIN, EPYC, ETV3, FAM153A, FAXDC2, FCHO1, FGL1, FKBP1B, GABRD, GABRP, GHRL, GPNMB, GPR37, GRIN2A, GRK4, GSTA4, GSTT1, GTF2F2, GZMM, H1-2, HAPLN2, HCAR2, HECTD2, HERC5, HLA-DQA1, HRK, HSF1, IL12RB1, IL1B, IL9R, IMPA2, IRAG2, ITGA10, ITGAM, ITM2B, ITPA, ITPKA, KAT2B, KCNB1, KCNG1, KCNH3, KCNJ16, KCNQ2, KCNQ3, KHK, KIF3C, KLK1, KRT1, KRT83, KYNU, LAIR1, LAMA5, LAMC2, LGI2, LPAR3, LRP1B, LRP6, MAGEA2, MAGED4, MAGI3, MAP2K5, MAP3K9, MBNL2, MCRS1, MDM4, MFAP3L, MGST1, MMRN1, MPDU1, MUC7, MYF6, NDRG1, NEK11, NEK3, NIBAN2, NINJ2, NOX5, NPFF, NPPB, NPR3, NPTX2, NR0B1, NRCAM, NSFL1C, OLFM4, OSM, OVGP1, PARP10, PCF11, PDCD1, PDE4DIP, PDZD11, PFKFB1, PHEX, PHYHIPL, PICK1, PIP5K1B, PITX3, PLAAT3, PLCL1, PLEKHA1, PLN, POU2F2, PPP6R2, PRKCZ, PRLR, PRRX1, QDPR, RAB27A, RAB5B, RARRES1, RBM3, RDH13, RECQL4, RGL1, RGS12, RHAG, RHCG, RIT2, RRBP1, RYR2, S100P, SAFB2, SCN9A, SERPINB2, SERPINI1, SIGLEC12, SIGLEC9, SIRPB1, SLC12A5, SLC16A5, SLC22A8, SLC25A19, SLC27A2, SLC4A11, SLC5A5, SLC6A9, SLC7A2, SPA17, SPAG6, SPATA22, SPEN, ST8SIA3, SYNE1, TBC1D4, TCN2, TDO2, TFEB, THADA, TKT, TLN2, TLR8, TM4SF1, TP53I11, TUBA1A, TUBD1, UBE2S, UBE3A, UPK1B, USH1C, VAV3, YES1, ZBTB10, ZNF311, ZNF334, ZNF587, ZNF609, ZNF74, ZNF75D, ZSCAN10

Column: 1471-2105-7-290-S3.xls-Blad1-Unnamed_16
Genes (197): ADAM7, ADAM8, ADH1C, ADRB3, AGRN, AIM2, ALCAM, ALDH8A1, AOAH, AP3D1, ARHGEF2, ASIC3, ATG13, ATP9B, BBS9, BCL3, BDKRB1, BFSP1, BNC1, BPIFB1, BTG1, C7, CABP1, CALB1, CAPN3, CBX8, CCND2, CD200, CD3E, CDA, CDH4, CDR2L, CEACAM7, CFTR, CHST2, CNKSR2, COL11A1, CRISP3, CSTA, CTNNAL1, CTNND2, CTSV, CUX2, CXCL8, CYP11B1, CYP2E1, CYP4F11, DAZ2, DCX, DDO, DIO3, DKK3, DLG2, DNAJB5, DRC4, DRD1, DRD2, DSG2, DVL3, EDA, EDIL3, EDN1, ENPEP, ENTREP1, EPYC, ETS2, EXTL1, F5, FCRLA, FEM1A, FGF13, FMO2, FMO4, FRZB, FST, FXR2, G0S2, GCLM, GHRL, GLRB, GPNMB, GRIK1, GRM1, HBG2, HLA-DOB, HLA-DQA1, HNRNPU, HOXB13, HPX, HR, HRK, IFI6, IFNG, IGFBP3, IL18, IL6, IL9R, IRS2, ITGA2, KATNAL1, KCNJ16, KCNQ2, KLK6, KLK8, KRT4, LRRC3B, LSS, MAP1A, MED6, MGP, MMP1, MMP28, MSMB, MT1E, NFE2, NHLH1, NIPAL3, NOS2, NUP37, OSM, PDE4D, PENK, PFKFB3, PGBD3, PIGR, PIP, PLA2G2D, PLA2R1, PRDM16, PRR4, PTAFR, PTH1R, PTHLH, PTPN9, PYGL, RAMP1, RBP2, RETNLB, RGS2, RLF, RRAGB, RTN1, SACM1L, SCNN1B, SCNN1D, SEMA4B, SEMA5B, SERPINB2, SHD, SIRPB1, SLC17A7, SLC1A2, SLC25A23, SLPI, SNAP91, SOCS2, SPAG6, SPIDR, SULT1E1, TAB1, TAF2, TBC1D12, TCF15, TCN1, TDRD3, TFE3, TFF1, TFF3, TIMP3, TLE4, TLR2, TMPRSS6, TNC, TNFAIP3, TNIK, TNKS2, TREH, TSHB, TSNAX, TSPAN8, TSPAN9, UBE2M, UBOX5, UCP1, UHRF1, UPK1B, USP11, USP25, VWA1, WAS, WIF1, YPEL1, ZCCHC2, ZMYND10, ZNF263, ZNF345, ZNF449

Column: 1471-2105-7-290-S3.xls-Blad1-Unnamed_17
Genes (179): ABCA2, ADAM15, ADGRD1, ADRA1B, ADRA2A, AIM2, ALDH3B2, ALOX12B, ANXA3, AOX1, APBB1IP, AQP9, ATP2B1, B4GALNT1, BPGM, BST1, C11orf21, C7, CA5B, CALB1, CALCA, CAVIN1, CBX8, CCN4, CCRL2, CD33, CD81, CDH7, CHST2, CLCA4, COL10A1, COX4I2, COXFA4L3, CYP1B1, CYP24A1, CYP4B1, DAPP1, DCX, DIAPH2, DKK1, DSG1, DYRK1B, ECRG4, EFNB2, EIF1AY, EPHA4, EPYC, ERAP1, F13A1, FABP4, FADS2, FBXW11, FCGBP, FGA, FGF19, FMO3, FOSB, FPR1, G0S2, GCNT1, GPR84, H1-2, HBD, HBG2, HDAC5, HESX1, HIP1R, HLA-DQA1, HOXB2, HSPB3, IGSF6, IL19, IL36G, ISL1, ITGA5, ITGB3, ITGBL1, KCNA3, KCND2, KCNK2, KCNQ3, KHSRP, KLHL5, KLK7, KLRD1, KMO, KRT24, KRT4, KYNU, LCE2B, LILRA1, LILRB2, LILRB3, LMOD1, LSAMP, LUM, MAGED4, MAP1A, MAP2, MAP3K11, MAPK10, MAPRE2, MARCHF3, MBNL1, MCF2, MED23, MFRP, MGAM, MMP13, MMP7, MPPED2, MSMB, MUC2, MYEF2, NKG7, NOX5, NPTX1, NPTX2, OSGIN2, P2RY10, PARP10, PCDH12, PEG10, PLA2G3, POU1F1, PPP1R9A, PRSS3, PRTFDC1, PRTN3, PTN, RAB33A, RAB4B, RABGEF1, RAD54L, RASGRF1, RASL11B, RBP5, REEP6, RELN, RFX3, RGN, RGS12, RNF112, RPS4Y1, SCGN, SELE, SEMA4C, SERPINB13, SH2D1A, SH3YL1, SHOX2, SLC16A8, SLC22A1, SLC22A17, SLC37A1, SLIT2, SMAD1, SMOX, SNCA, SPAG1, SPINK7, SPN, STOM, SULT1E1, TAC1, TCP10L, TECTA, TGM3, THADA, TMEM35A, TREM1, TRPC4, UBTF, UNG, USP46, USP9Y, UTY, XDH, ZBTB17

Column: 1471-2105-7-290-S3.xls-Blad1-Unnamed_18
Genes (146): AADAC, ABCA4, ABHD3, ADGRG1, ADGRV1, ADRB2, AKAP12, ARHGAP32, ARPP19, ATF3, ATP10B, B4GALT4, BAIAP2, BICRA, BRAP, CA5B, CCL19, CCL4L1, CCN1, CCN2, CCNC, CDH1, CDKN1C, CHEK2, CLDN7, COL17A1, CPNE3, CPVL, CRYAB, CSTA, CSTB, CTNNAL1, CTSL, CXCL1, DISC1, EEF1A1, EGR1, EGR2, EGR3, EIF2AK2, ERMP1, ETS2, FCGR3A, FGF13, FGFBP1, FOS, FOSB, FOXJ3, GABRE, GALNT3, GPC3, GPNMB, GRM3, HAS2, HLA-DQA1, HMGN3, HPGD, IER2, IGFBP6, IL15, IL1B, IL6, JAK2, KIF21A, KIF3C, KLF6, KRT1, KRT6C, LAMB3, LRCH4, MAGEA2, MCL1, MDFI, MFHAS1, MMP1, MSMB, MTAP, MUC7, NIBAN1, NIPSNAP2, NMB, NR4A1, NR4A2, NRXN1, NUP43, OAS2, OLFM1, OSM, PCDH10, PCDH20, PDIA3, PFKP, PFN2, PHOX2B, PIM2, PITX1, PLA2G4A, PLEKHO1, PLK2, PNLIPRP1, PRDX4, PTGS2, PTPRZ1, REEP6, RGR, RGS1, RGS2, RGS20, RHOB, RND3, RNF5, RNGTT, SAMD9, SCD, SCEL, SEMA4C, SFRP5, SGCE, SLC2A5, SMAD1, SMTN, SNTB1, SOCS3, SPOCK3, SPRR3, STX1B, TALDO1, TARBP1, TFEC, TLR2, TNFAIP3, TNNT2, TPBG, TPD52L1, TRIM22, TSC22D3, TSPAN5, TSPY1, TUSC3, UCHL1, UNG, VTN, WNT5A, ZNF177, ZNF226, ZNF71

Column: 1471-2105-7-290-S3.xls-Blad1-Unnamed_19
Genes (118): ABCA2, ADAMTS9, ADAMTSL3, ALB, ALDH1A1, ALDH8A1, ANP32A, ANXA9, BCHE, CABP1, CALCA, CAMKK1, CCL19, CD5L, CDH19, CDH6, CDHR1, CEBPG, CLCA2, CLDN7, CLEC2B, COL15A1, COX4I2, CPM, CRIPTO3, CRISP3, CRTAM, CRYAB, CSF3R, CUX2, DDR2, DIXDC1, DKK1, DNAJB4, DNAJC12, EDN3, ELN, EWSR1, F2RL2, FCGR1A, GALNT16, GNG7, GPR18, GRM1, GSTA3, GZMM, HSPA4, HSPB8, ID1, IRAG2, ITPR3, KCNB1, KCNH3, KCNK10, KIDINS220, KLF11, KLHL4, KRT13, LAIR2, LLGL2, LRCH4, MCF2, ME3, MEOX1, MMP7, MOGAT2, MRPL32, MST1, MTUS2, MYO5C, NGEF, NIBAN1, NMB, NOX5, NT5E, PCOLCE2, PFN2, PHEX, PI3, PITX1, PKIB, PLEKHO1, PLXND1, PNOC, PPP1R9A, PSMC4, PTGR1, PTPRH, PTPRR, RAB3A, REN, RHAG, S100A12, SATB1, SCN8A, SCNN1A, SERPINB2, SFTPA1, SLC22A1, SLC6A9, SOS2, SPATA22, SPOCK3, STAT2, TBL1XR1, TCAP, TCF21, TDRD3, TMEM38B, TNFSF10, TOP3A, UPK1B, UPK3A, URB1, USP25, USP34, ZNF30, ZSCAN9
